Gene lists read by software from the paper's tables and supplementary files (Rummagene). Names were converted to human gene symbols, whatever the organism studied; row order is not kept.

Genes (129): ACAN ACE ACTA2 ACVRL1 ADAMTS13 ADAMTSL4 AGT AGTR1 ARRB2 ASCL1 BGLAP BMI1 BMP6 BMPR2 CALCA CANX CAPN2 CBS CD36 CD40LG CENPB CENPC CHRDL1 CNN1 COL18A1 COL1A1 COL1A2 COL2A1 COL5A2 CRP DACH2 DCN EDN3 EDNRA EDNRB EGF ELN ESR1 FBLN2 FBN1 FBN2 FBN3 FLCN GDNF GLB1 H2BC21 HLA-DPB1 HLA-DQA1 HLA-DRB1 HPRT1 HSPD1 IBSP IFNG IL10 IL1A IL1B IL6 ITGB3 KAT6B KIF18A KIF1A KIFBP KNG1 LAMB1 LAMB2 LEP LGALS1 LOX LOXL1 LRP1 LRP5 LTBP2 LTBP3 MED12 MICA MMP1 MMP12 MMP13 MMP14 MMP2 MMP3 MTHFR MTR MTRR MUC1 MYH11 NDUFS4 OPTN P3H1 P4HB PKD1 POSTN PPARG PPIB PTH PTPN11 RET SERPINH1 SFTPD SH3PXD2B SKI SMAD3 SNRNP70 SNRPA SNRPD3 SOST SPP1 SSB STMN1 STMN2 TERT TGFB1 TGFB2 TGFB3 TGFBR1 TGFBR2 TGFBR3 THSD4 TIMP2 TNC TNF TNFRSF11B TNFRSF1B TNFSF11 TNFSF13 TNFSF13B TNNT1 VPS37A WNT11
Column: peerj-06-5927-s003.docx-0-Gene
Caption: Category II: 125 MFS-related genes from GeneCards; Category III: Unknown genes not reported previously (**Table S1**)  Table S1. Categories of MFS Pathogenic or Likely Pathogenic genes.#Category I: MFS-causing genes reported directly; Category II: 125 MFS-related genes from GeneCards; Category III: Unknown genes not reported previously  Click here for additional data file

Paper: PMC6238762
